Gene lists read by software from the paper's tables and supplementary files (Rummagene). Names were converted to human gene symbols, whatever the organism studied; row order is not kept.

Genes (9): EIF2A, ERN1, GAPDH, PPP1R15A, ATF6, DDIT3, HSPA5, ATF4, EIF2AK3
Column: v1.xml-Table_2-Genes_of_interest

Genes (8): ATF4, PPP1R15A, ERN1, ATF6, DDIT3, EIF2AK3, EIF2A, HSPA5
Column: v1.xml-Table_3-Gene

Paper: PMC5988365
